Source: Rummagene, which extracts columns of genes from supplementary tables. Genes are given as human symbols even where the study used another organism, and not in the table's order.

Genes (2331): AAAS, AADAC, AANAT, ABCA1, ABCA3, ABCB1, ABCB11, ABCB6, ABCC3, ABCC6, ABCD1, ABCG1, ABCG2, ABCG5, ABCG8, ABHD5, ABL1, ABL2, ABR, ACACA, ACAN, ACAT1, ACCS, ACE, ACE2, ACHE, ACKR3, ACLY, ACP3, ACR, ACSL1, ACSL4, ACSL5, ACSM3, ACSS2, ACTA1, ACTA2, ACTB, ACTN4, ACVR1, ACVR1B, ACVR1C, ACVR2A, ACVR2B, ACVRL1, ADA, ADAM10, ADAM12, ADAM17, ADAM19, ADAM30, ADAM8, ADAM9, ADAMTS1, ADAMTS15, ADAMTS19, ADAMTS3, ADAMTS5, ADAR, ADARB1, ADCY10, ADCY2, ADCY7, ADGRL1, ADHFE1, ADIPOQ, ADIPOR2, ADM, ADORA1, ADORA2A, ADRA1B, ADRA1D, ADRA2A, ADRA2B, ADRB1, ADRB2, ADSL, AFF2, AFM, AFP, AGER, AGFG1, AGPAT5, AGRP, AGT, AGTR1, AGTR2, AHR, AIF1, AKAP13, AKR1B1, AKT1, AKT1S1, AKT2, AKT3, ALAS1, ALCAM, ALDH1A1, ALDH1A2, ALDH3B1, ALDH7A1, ALDOA, ALG2, ALK, ALKBH3, ALOX5, AMACR, AMD1, AMMECR1, AMOT, ANG, ANGPT1, ANGPT2, ANGPTL3, ANK1, ANK3, ANKRD1, ANKRD13A, ANTXR2, ANXA1, AP4B1, APC, APC2, APCDD1, APCS, APEX1, API5, APLN, APOA1, APOA2, APOA4, APOA5, APOB, APOC1, APOC3, APOD, APOE, APP, APRT, AQP1, AQP2, AR, ARC, AREG, ARG1, ARG2, ARHGAP1, ARHGAP5, ARHGAP9, ARHGDIA, ARHGEF1, ARID3A, ARID3B, ARID5B, ARL2, ARL4C, ARL6IP6, ARNT, ARPC3, ARPP21, ASAP1, ASCL1, ASCL2, ASF1A, ASGR1, ASPN, ASPRV1, ASPSCR1, ATF2, ATF3, ATF4, ATF6, ATG12, ATG4A, ATG5, ATG9A, ATIC, ATM, ATP1B2, ATP2A2, ATP2B1, ATP2C1, ATP5F1A, ATP5F1B, ATP6AP1, ATP6V0D2, ATP6V1A, ATP7A, ATP8B1, ATP9A, ATR, ATXN1, AURKB, AVEN, AVP, AXIN2, AXL, B3GAT1, B3GLCT, B3GNT9, B4GALT1, BAALC, BACE1, BACH1, BACH2, BAG1, BAG3, BAG5, BAK1, BAMBI, BANF1, BAP1, BARD1, BAX, BBC3, BCAR1, BCL11A, BCL2, BCL2A1, BCL2L1, BCL2L11, BCL2L2, BCL6, BCL9, BCR, BCS1L, BDNF, BECN1, BGLAP, BGN, BHLHA15, BHLHE22, BHLHE41, BICD2, BIRC2, BIRC5, BLVRB, BMI1, BMP2, BMP4, BMP6, BMP7, BMPR1B, BMPR2, BNIP3L, BPIFA2, BRAF, BRCA1, BRCA2, BRD1, BRD2, BRD4, BRD7, BRIP1, BSG, BTBD7, BTC, BTD, BTG1, BTG2, BTG3, BTK, BTN1A1, BUB1B, C1GALT1C1, C4BPA, C5, CA1, CA5A, CA9, CAB39, CACNA1B, CACNA1C, CACNA1E, CACNA2D1, CACNA2D2, CACNB2, CADM1, CAGE1, CALB1, CALCR, CALML4, CAMK2A, CAMK2D, CAMKK1, CAMKK2, CAMP, CAPN2, CAPN3, CARD16, CARF, CARM1, CARS1, CARTPT, CASK, CASP3, CASP8, CASP9, CASZ1, CAT, CAV1, CAV2, CBL, CBLB, CBX1, CBX2, CBX4, CBX5, CBX6, CBX7, CBX8, CCDC6, CCDC88A, CCK, CCKBR, CCL1, CCL16, CCL19, CCL2, CCL20, CCL22, CCL23, CCL27, CCL28, CCL3, CCL4, CCL5, CCL7, CCN1, CCN2, CCN4, CCNA2, CCNB1, CCNB2, CCND1, CCND2, CCND3, CCNE1, CCNE2, CCNF, CCNG1, CCNG2, CCNJ, CCNL2, CCNO, CCPG1, CCR5, CCRL2, CCS, CCT4, CD14, CD19, CD1B, CD2, CD22, CD24, CD28, CD2AP, CD33, CD34, CD36, CD3E, CD4, CD40, CD40LG, CD44, CD46, CD47, CD5, CD52, CD55, CD59, CD69, CD79A, CD79B, CD81, CD82, CD8A, CD8B, CD9, CD99, CDC23, CDC25A, CDC27, CDC34, CDC42, CDC6, CDC7, CDCA2, CDH1, CDH13, CDH2, CDH3, CDH5, CDH6, CDIPT, CDK2, CDK2AP1, CDK3, CDK4, CDK6, CDK8, CDKN1A, CDKN1B, CDKN2A, CDKN2C, CDKN2D, CDSN, CDT1, CDX1, CDX2, CEACAM5, CEACAM6, CEBPA, CEBPB, CEBPD, CEL, CELF1, CELF2, CENPF, CERS6, CETP, CFAP57, CFB, CFD, CFDP1, CFP, CFTR, CGA, CGN, CGNL1, CHAT, CHD1, CHD5, CHEK1, CHEK2, CHFR, CHI3L1, CHIT1, CHL1, CHN2, CHORDC1, CHRD, CHRDL1, CHRNA4, CHST14, CHUK, CIC, CIDEA, CILK1, CISH, CIT, CITED1, CKB, CLCF1, CLCN3, CLDN1, CLDN2, CLDN3, CLDN4, CLDN7, CLEC4D, CLIC6, CLOCK, CLTC, CLU, CMAS, CMTM4, CNOT1, CNP, CNR1, CNTN3, COA1, COL10A1, COL11A1, COL1A1, COL1A2, COL24A1, COL27A1, COL2A1, COL3A1, COL4A2, COL4A4, COL5A3, COL9A3, COMMD1, COMP, COP1, CORO1C, CORT, COX8A, CP, CPB1, CPD, CPEB1, CPEB2, CPEB3, CPEB4, CPSF3, CPT1A, CPT1B, CRABP1, CREB1, CRH, CRHBP, CRIPTO, CRK, CRKL, CRNN, CROT, CRP, CRTAP, CRTC2, CRTC3, CRX, CRY2, CRYGC, CRYGD, CSAD, CSF1, CSF1R, CSF2, CSF3, CSNK1A1, CSNK2A2, CSRP3, CST3, CST6, CST7, CTBP1, CTCF, CTDSP1, CTDSP2, CTDSPL, CTH, CTHRC1, CTNNA1, CTNNB1, CTNNBIP1, CTRL, CTSB, CTSC, CTTN, CTTNBP2, CUL1, CUL3, CUX1, CX3CL1, CXCL1, CXCL10, CXCL12, CXCL2, CXCL8, CXCL9, CXCR3, CXCR4, CXCR5, CYLD, CYP19A1, CYP1A1, CYP1A2, CYP1B1, CYP26B1, CYP27A1, CYP2D6, CYP39A1, CYP4V2, CYP4Z1, CYP7A1, CYP8B1, DAAM1, DAAM2, DAB2, DAPK1, DAPK3, DAPL1, DAZAP1, DBH, DBP, DCC, DCD, DCHS1, DCLK1, DCX, DDC, DDIT3, DDIT4, DDR1, DDX1, DDX17, DDX21, DDX23, DDX3X, DDX41, DDX5, DECR1, DEGS1, DGAT1, DGAT2, DGCR8, DHDDS, DHFR, DHX9, DIABLO, DIAPH2, DICER1, DIO3, DIS3L2, DKK1, DKK3, DLC1, DLD, DLG4, DLK1, DLL1, DLL4, DLX4, DLX5, DMD, DMPK, DMRT1, DNAH5, DNAJA4, DNAJB2, DNAJC3, DNASE2, DNLZ, DNM1L, DNM3, DNMT1, DNMT3A, DNMT3B, DNTT, DOK4, DPP10, DR1, DRD2, DROSHA, DSG2, DSP, DSPP, DTL, DTX4, DUSP1, DUSP10, DUSP2, DVL2, DVL3, E2F1, E2F2, E2F3, E2F4, E2F5, E2F6, E2F7, E4F1, EAPP, EBF1, EBP, ECT2, EDN1, EDN2, EDNRA, EDNRB, EED, EEF1A2, EFEMP1, EFNB2, EFS, EGF, EGFL7, EGFR, EGR1, EGR2, EHF, EHMT2, EI24, EIF2AK1, EIF2AK2, EIF2AK3, EIF4E, EIF4EBP1, EIF5A2, ELANE, ELAVL1, ELAVL2, ELAVL3, ELAVL4, ELF3, ELK1, ELN, ELOVL6, ELP1, EMX2, EN1, ENAH, ENG, ENPEP, ENPP2, EOMES, EPB41L3, EPCAM, EPHA1, EPHA2, EPHA3, EPHA4, EPHA7, EPHB2, EPO, EPOR, ERBB2, ERBB3, ERBB4, ERCC1, ERCC8, EREG, ERG, ERI1, ERLIN1, ERN1, ERP44, ERRFI1, ESAM, ESCO2, ESR1, ESR2, ESRP1, ESRRG, ESS2, ETS1, ETS2, ETV3, ETV5, EVL, EWSR1, EXOG, EZH2, EZR, F2R, F7, FABP3, FABP4, FADS1, FAM50A, FAM81B, FAM89B, FANCB, FAP, FAS, FASLG, FASN, FBL, FBLN5, FBN2, FBRS, FBXO32, FBXO41, FBXW7, FCGR1A, FCGR3A, FERMT2, FES, FFAR3, FGD1, FGF2, FGF21, FGF23, FGF3, FGF5, FGFR1, FGFR2, FGFR3, FGL2, FGR, FH, FHIP2B, FHIT, FHOD1, FIGN, FIS1, FLI1, FLII, FLOT1, FLOT2, FLT1, FLT3, FLT4, FMN2, FMNL3, FMO3, FMOD, FMR1, FN1, FNDC1, FNDC3B, FOLH1, FOS, FOSB, FOSL1, FOXA1, FOXA2, FOXC1, FOXF2, FOXG1, FOXL2, FOXM1, FOXO1, FOXO3, FOXP1, FOXP3, FRA10AC1, FRZB, FSCN1, FST, FTO, FURIN, FUS, FUT1, FUZ, FXR1, FXR2, FXYD1, FYRD1, FZD2, FZD3, FZD4, FZD8, G6PC1, GAA, GABPA, GABRA1, GABRA4, GABRA6, GABRB1, GABRB2, GABRB3, GABRD, GABRE, GABRG2, GADD45A, GALNS, GALNT7, GAPDH, GAS1, GATA1, GATA2, GATA3, GATA4, GATA5, GATA6, GBA1, GCLC, GCNT2, GDF2, GDF3, GEM, GFAP, GFER, GFI1B, GFM1, GGT1, GHR, GHRHR, GJA1, GK, GLE1, GLI1, GLI2, GLI3, GLO1, GLP1R, GLRB, GLRX3, GLS, GNA11, GNAI2, GNAS, GNAT1, GNMT, GNRH1, GNRHR, GOPC, GOSR2, GPAM, GPC1, GPC3, GPD1, GPNMB, GPT, GPX1, GRB10, GRB2, GREB1, GRHL2, GRHL3, GRIA2, GRK2, GRM1, GRM4, GRM7, GRP, GRPR, GRSF1, GSC, GSK3B, GSR, GTF2A1L, GTF2IRD1, GTF3A, GTPBP2, GULP1, GUSB, GYPA, GYPE, H2AC14, H2AX, HACD2, HADHB, HAL, HAND1, HAND2, HAS1, HAVCR1, HBB, HBE1, HBM, HBP1, HDAC1, HDAC10, HDAC2, HDAC3, HDAC4, HDAC8, HDAC9, HDGF, HELLS, HELT, HEMGN, HES1, HEY1, HEY2, HGD, HGF, HIF1A, HIF1AN, HIF3A, HIP1, HIPK1, HIPK2, HK2, HLA-C, HLA-E, HLA-G, HLCS, HLF, HM13, HMBS, HMGA1, HMGA2, HMGB1, HMGCR, HMMR, HMOX1, HMX1, HNF1A, HNF1B, HNF4A, HNF4G, HNRNPA1, HNRNPA3, HNRNPD, HNRNPDL, HOXA1, HOXA10, HOXA11, HOXA13, HOXA5, HOXA7, HOXA9, HOXB3, HOXC8, HOXD10, HOXD13, HP, HPD, HPGD, HPN, HPR, HPS1, HPSE, HR, HRAS, HS6ST2, HSD11B1, HSD11B2, HSD17B10, HSF1, HSF2, HSP90AA1, HSPA12B, HSPA1A, HSPA1B, HSPA5, HSPA8, HSPA9, HSPB1, HSPG2, HTR2C, HTT, HUWE1, HYDIN, IAPP, IARS1, IBSP, ICAM1, ID1, ID4, IDH1, IDH2, IDI1, IDO1, IDS, IER3, IFNA1, IFNAR2, IFNB1, IFNG, IFNL1, IFNL3, IFRD1, IGF1, IGF1R, IGF2, IGF2BP1, IGF2BP3, IGF2R, IGFBP1, IGFBP2, IGFBP5, IKBKB, IKBKE, IKBKG, IKZF1, IKZF2, IL10, IL11, IL11RA, IL12A, IL12B, IL13, IL13RA1, IL15, IL17A, IL17RA, IL18, IL1A, IL1B, IL1R1, IL1RAPL1, IL1RN, IL2, IL22, IL23A, IL23R, IL32, IL33R, IL4, IL6, IL6R, IL7, IL7R, IL9, ILK, IMMP2L, IMPDH1, ING4, INHBA, INPP5D, INS, INSIG1, INSR, IP6K2, IQGAP1, IRAK1, IRAK4, IRF1, IRF3, IRS1, IRS2, IRX3, ISG15, ISX, ISY1, ITCH, ITGA1, ITGA10, ITGA2B, ITGA3, ITGA4, ITGA5, ITGA6, ITGAM, ITGB1, ITGB2, ITGB3, ITPKB, ITPR1, IVD, IVL, JAG1, JAG2, JAK1, JAK2, JCHAIN, JPH2, JPH3, JUN, JUNB, JUND, KAT2B, KCNE1, KCNJ2, KCNJ3, KCNJ5, KCNMA1, KDM1B, KDM3A, KDM4C, KDM6A, KDM6B, KDR, KEAP1, KHDRBS1, KHSRP, KIF14, KIF23, KIF3B, KIN, KIT, KITLG, KLF1, KLF11, KLF12, KLF17, KLF2, KLF3, KLF4, KLF5, KLF6, KLHL20, KLK3, KLK7, KMT2A, KMT5A, KPNA2, KPNA4, KPNB1, KRAS, KRIT1, KRT10, KRT14, KRT18, KRT19, KRT4, KRT5, KRT7, KRT8, LAMA2, LAMC1, LAMP1, LAMP2, LAMP3, LARP6, LASP1, LAT2, LATS2, LBR, LCE1B, LCK, LCN2, LCP1, LCT, LDHA, LDLR, LEF1, LEFTY1, LEFTY2, LEP, LEPR, LGALS7, LGR5, LHX1, LIF, LIFR, LIN28A, LIN28B, LIPE, LITAF, LLGL2, LMNA, LMO2, LMO3, LMOD1, LOX, LOXL2, LPA, LPAR3, LPCAT1, LPIN1, LPL, LRG1, LRP1, LRP1B, LRP5, LRP6, LRP8, LRRK2, LRSAM1, LTB4R, LTBP1, LUM, LYN, LZTR1, LZTS1, MAD2L2, MADD, MAF, MAFA, MAGEC2, MALT1, MAOA, MAOB, MAP1LC3A, MAP1LC3B, MAP1LC3C, MAP2, MAP2K1, MAP2K4, MAP3K1, MAP3K11, MAP3K14, MAP3K2, MAP3K4, MAP3K5, MAP3K7, MAP3K8, MAP3K9, MAP4K4, MAP6, MAPK1, MAPK12, MAPK13, MAPK14, MAPK3, MAPK4, MAPK7, MAPK8, MAPKAPK2, MAPRE1, MAPRE2, MAPT, MARCKS, MARCKSL1, MARK1, MAS1, MAT1A, MAX, MBNL1, MBNL2, MBNL3, MCC, MCF2L, MCL1, MCM10, MCM2, MCM3, MCM3AP, MCPH1, MDFI, MDH1, MDK, MDM2, MDM4, ME1, MECP2, MED1, MEF2C, MEF2D, MEFV, MEGF10, MEIS1, MEIS2, MEN1, MEOX2, MERTK, MEST, MET, MFF, MFGE8, MFN2, MGMT, MIA, MIA2, MIF, MIP, MITF, MKI67, MLC1, MLH1, MLKL, MLLT3, MLPH, MLYCD, MMD, MMP1, MMP10, MMP11, MMP13, MMP14, MMP19, MMP2, MMP3, MMP8, MMP9, MMUT, MN1, MNX1, MOCOS, MPG, MPL, MPO, MPZ, MRC1, MRE11, MREG, MRPS12, MRS2, MS4A1, MSH2, MSH6, MSI1, MSMO1, MST1, MSTN, MT-CO2, MT-CYB, MT1E, MT1F, MT1M, MT3, MT4, MTA2, MTDH, MTHFR, MTOR, MTPN, MTSS1, MTTP, MTUS1, MTX1, MUC1, MUC16, MUC2, MUC5AC, MVD, MVK, MX1, MYB, MYBL2, MYBPC3, MYC, MYCBP2, MYCN, MYD88, MYF5, MYH10, MYH6, MYH7, MYH7B, MYLK, MYLK2, MYO10, MYOCD, MYOD1, MYOG, MYOZ2, MZF1, N4BP1, N4BP2, NAA10, NAA15, NACC1, NAIP, NAMPT, NANOG, NBN, NCALD, NCAM1, NCAPG2, NCF2, NCK2, NCKIPSD, NCOA1, NCOA3, NCSTN, NDC80, NDE1, NDOR1, NDRG2, NDUFB2, NEDD4L, NEFM, NEGR1, NEK10, NEK6, NELFCD, NES, NEU1, NEURL1, NEUROD1, NEUROG2, NF1, NF2, NFAT5, NFATC2, NFATC3, NFE2L2, NFIL3, NFKB1, NFKB2, NFKBIA, NFKBIZ, NFYB, NFYC, NGF, NGFR, NID1, NKRF, NKX2-1, NLK, NLN, NLRP12, NLRP3, NLRP6, NME1, NME2, NMI, NODAL, NOG, NOL3, NOLC1, NOS2, NOS3, NOTCH1, NOTCH2, NOTCH3, NOVA1, NOX4, NPAS4, NPC1, NPEPL1, NPM1, NPS, NPTXR, NPY4R, NQO1, NR0B1, NR0B2, NR1H3, NR1H4, NR1I2, NR1I3, NR2F2, NR3C1, NR3C2, NR5A2, NRAS, NRF1, NRG1, NRIP1, NRK, NRL, NRN1, NRP1, NRP2, NSF, NTM, NTRK1, NTRK2, NTRK3, NUAK1, NUAK2, NUCB2, NUCLEOLIN, NUP42, NXF1, OAT, OCLN, OGG1, OGT, OLFM4, ONECUT1, ONECUT2, OPN1MW, OPRM1, OPTN, OR51E2, OSBPL6, OSTF1, OVGP1, OVOL1, OXTR, P2RX4, P2RX7, P2RY12, P4HB, PABPC1, PAFAH1B1, PAK1, PAK3, PAK6, PAM, PAPPA, PARN, PARP1, PATJ, PAX3, PAX4, PAX5, PAX6, PAX7, PBRM1, PBX2, PBX3, PCBP2, PCBP4, PCDH17, PCDH8, PCGF5, PCK1, PCK2, PCNA, PCSK1, PCSK9, PDC, PDCD1, PDCD4, PDE4B, PDE4D, PDE7A, PDGFA, PDGFB, PDGFC, PDGFRA, PDGFRB, PDIA4, PDIA6, PDK1, PDK4, PDLIM5, PDLIM7, PDPK1, PDRG1, PDX1, PDXP, PEBP1, PECAM1, PEG10, PFDN2, PFKFB3, PGC, PGF, PGR, PGRMC1, PHB1, PHB2, PHF6, PHF8, PHLDA1, PHLDA2, PHLPP1, PHLPP2, PHOX2B, PHRF1, PI3, PIAS1, PIBF1, PIF1, PIGR, PIK3CA, PIK3CB, PIK3CG, PIK3IP1, PIK3R1, PIK3R2, PIK3R3, PIM1, PIM2, PIM3, PIP4K2A, PIP4P1, PIP5K1A, PITX2, PITX3, PIWIL1, PJA1, PKD1, PKD2, PKDREJ, PKHD1, PKM, PKMYT1, PLA2G2A, PLA2G4A, PLA2R1, PLAAT4, PLAG1, PLAT, PLAU, PLAUR, PLCB1, PLCG1, PLCL1, PLCXD3, PLD1, PLD2, PLEK, PLEKHG5, PLEKHH1, PLG, PLIN1, PLK1, PLN, PLOD2, PLXNA2, PLXNA4, PML, PNMT, PNN, PNPLA2, POLE4, POLR3G, POMC, POMP, POR, POSTN, POU4F1, POU5F1, PPARA, PPARD, PPARG, PPARGC1A, PPARGC1B, PPIF, PPIG, PPM1A, PPM1K, PPP1CA, PPP1R12A, PPP1R3A, PPP1R8, PPP2R2A, PPP2R2C, PPP3CA, PPP3CB, PPP3R1, PPRC1, PRB1, PRC1, PRCC, PRDM1, PRDM16, PRDX1, PRDX6, PRKAA1, PRKAA2, PRKAG2, PRKAG3, PRKAR2B, PRKCA, PRKCD, PRKCH, PRKD1, PRKDC, PRKG1, PRL, PRLR, PRMT1, PROC, PROM1, PROX1, PRPF31, PRRT2, PRRX1, PRSS27, PRTN3, PSEN1, PSMA1, PSMA7, PSMD1, PSMD10, PTBP1, PTCH1, PTCRA, PTEN, PTGFRN, PTGS1, PTGS2, PTH, PTH1R, PTHLH, PTK2, PTK2B, PTMS, PTP4A1, PTPN1, PTPN11, PTPN3, PTPN4, PTPN6, PTPRC, PTPRF, PTPRJ, PTPRT, PTX3, PXN, PYGO2, QKI, QPCT, RAB14, RAB15, RAB18, RAB1A, RAB22A, RAB27A, RAB40B, RAB5A, RABEP2, RAC1, RACGAP1, RAD1, RAD21, RAD23B, RAD50, RAD51, RAD51D, RAF1, RALA, RALBP1, RALGDS, RAN, RANBP9, RANGAP1, RAP1A, RAP1B, RAPGEF5, RARA, RARB, RASA1, RASD1, RASD2, RASGRP1, RASGRP3, RASIP1, RASSF1, RB1, RB1CC1, RBAK, RBBP6, RBBP8, RBFOX3, RBL2, RBM14, RBM24, RBM28, RBM38, RBM47, RBMS1, RBMX, RBPJ, RBPMS2, RC3H1, RCOR1, RDH5, RDX, RECK, RECQL, RECQL4, REL, RELA, REM1, RENBP, REPIN1, REST, RET, RETN, RFXANK, RGCC, RGMA, RGS2, RGS4, RGS5, RGS8, RHD, RHOA, RHOC, RICTOR, RIGI, RIMS3, RIPK1, RNASE7, RNF34, RNF8, ROBO1, ROBO2, ROCK1, ROCK2, ROR2, RORB, RPAIN, RPE, RPL37, RPL8, RPN2, RPRM, RPS12, RPS15, RPS19, RPS2, RPS6, RPS6KA3, RPS6KB1, RRAS, RRAS2, RRBP1, RRM1, RSAD2, RSU1, RTEL1, RTL1, RUNX1, RUNX1T1, RUNX2, RUNX3, RYBP, S100A6, S100A8, SAA1, SACK1H, SAGE1, SALL4, SAMHD1, SARDH, SATB2, SCAP, SCARB1, SCARB2, SCD, SCEL, SCN10A, SCN1B, SCN2A, SCN3A, SCN3B, SCN5A, SCNN1A, SDHA, SDHB, SDHC, SDHD, SEC14L2, SEC23A, SELE, SELPLG, SEMA3D, SEMA6A, SEMA6B, SEMA6D, SEMA7A, SENP2, SERPINA1, SERPINA3, SERPINA4, SERPINB6, SERPINB9, SESN2, SET, SETBP1, SETD2, SF3B1, SFMBT1, SFPQ, SFRP1, SFRP4, SFTPA1, SFTPC, SGCB, SGK1, SH2B3, SH3BP4, SH3PXD2A, SHBG, SHC3, SHH, SHOX, SHOX2, SHROOM4, SI, SIAH2, SIK1, SIK2, SIL1, SIM2, SIN3A, SIPA1, SIRT1, SIRT2, SIRT6, SIX1, SKA2, SKI, SKIL, SKP1, SKP2, SLAMF7, SLBP, SLC11A1, SLC12A3, SLC12A5, SLC12A9, SLC13A5, SLC17A5, SLC18A3, SLC1A1, SLC1A2, SLC1A3, SLC22A6, SLC23A2, SLC25A10, SLC25A18, SLC25A25, SLC25A34, SLC25A6, SLC26A3, SLC2A1, SLC2A2, SLC2A3, SLC2A4, SLC31A1, SLC35A2, SLC38A1, SLC38A5, SLC5A5, SLC6A8, SLC8A1, SLC9A1, SLIT2, SLPI, SMAD1, SMAD2, SMAD3, SMAD4, SMAD5, SMAD6, SMAD7, SMARCA1, SMARCA2, SMARCA4, SMARCA5, SMARCC1, SMARCD2, SMC4, SMG1, SMN1, SMPD3, SNAI1, SNAI2, SNCA, SND1, SNX6, SOAT1, SOCS1, SOCS2, SOCS3, SOCS4, SOCS5, SOD1, SOD2, SORBS2, SOST, SOX1, SOX10, SOX11, SOX17, SOX2, SOX4, SOX6, SOX7, SOX9, SP1, SP3, SP4, SP7, SPAG9, SPARC, SPATA2, SPG7, SPHK1, SPHK2, SPI1, SPIB, SPINK5, SPN, SPOCK1, SPP1, SPRY2, SPTA1, SPTBN1, SRC, SREBF1, SREBF2, SRF, SRGAP2, SRRM1, SRSF2, SRSF5, SSBP2, SST, SSTR1, ST14, ST3GAL4, ST3GAL5, ST6GALNAC5, ST7L, ST8SIA2, STAG2, STAMBPL1, STARD13, STAT1, STAT2, STAT3, STAT4, STAT5A, STAT5B, STAT6, STAU1, STC2, STIL, STIM1, STK11, STK17B, STK3, STMN1, STRADB, STS, STUB1, STXBP1, SUB1, SUFU, SULF1, SUV39H1, SUV39H2, SUZ12, SV2A, SYK, SYN1, SYNJ1, SYNPO, TAB3, TAF12, TAGLN, TAL1, TANK, TAOK2, TAP1, TAP2, TAPBP, TARBP2, TAS2R10, TAT, TBK1, TBL1X, TBL1XR1, TBX1, TBX2, TBX21, TBX3, TBX5, TCEAL9, TCF12, TCF21, TCF3, TCF4, TCF7, TCF7L2, TCL1A, TEC, TECR, TEK, TENT2, TERF2, TERF2IP, TERT, TES, TET1, TET2, TET3, TF, TFAM, TFAP2A, TFAP2C, TFEB, TFEC, TFF2, TFF3, TFRC, TG, TGFA, TGFB1, TGFB2, TGFB3, TGFBI, TGFBR1, TGFBR2, TGIF1, TGM2, TGM3, TH, THBS1, THBS2, THPO, THRB, THY1, TIAL1, TIAM1, TIMM8A, TIMP1, TIMP2, TIMP3, TJAP1, TJP1, TLE3, TLE4, TLR1, TLR2, TLR3, TLR4, TLR5, TLR7, TLR9, TLX3, TM4SF1, TMED7-TICAM2, TMEM45B, TMPRSS11D, TMPRSS2, TMPRSS3, TMPRSS4, TNC, TNF, TNFRSF10B, TNFRSF10C, TNFRSF11A, TNFRSF1A, TNFRSF25, TNFSF10, TNFSF11, TNFSF13, TNIK, TNKS2, TNMD, TNNI3, TNP1, TNRC6A, TOB1, TOLLIP, TOP2A, TOX, TP53, TP53BP1, TP53INP1, TP53INP2, TP63, TPCN1, TPD52, TPM3, TPO, TRA, TRA2B, TRADD, TRAF2, TRAF3, TRAIP, TRAM1, TRAT1, TRG, TRIAP1, TRIB3, TRIM25, TRIM29, TRIM32, TRIM55, TRIM63, TRIM71, TRIP12, TRIP13, TROAP, TRPC3, TRPC6, TRPM1, TRPM3, TRPM8, TRPV4, TSC1, TSHZ1, TSPAN31, TSPAN8, TSPYL2, TTLL10, TTN, TUBB3, TUSC2, TUT1, TUT4, TUT7, TWIST1, TWIST2, TXN, TXNIP, TXNRD2, TYK2, TYMS, TYR, TYRP1, U2AF1, UBA52, UBC, UBE2I, UBE2N, UBE3A, UCN, UCP1, UCP2, UGT1A1, UGT1A6, UGT2B15, UGT2B17, UGT2B28, UGT2B7, UGT8, UHRF1, ULK1, UMOD, UNC5C, UROD, UROS, USF2, USP39, USP47, USP9X, VAMP2, VAV2, VCAM1, VCAN, VDR, VEGFA, VEGFC, VHL, VHLL, VIL1, VIM, VLDLR, VNN1, VRK2, VSNL1, VTCN1, VTN, VWF, WDR20, WEE1, WIF1, WNK1, WNK4, WNT1, WNT3, WNT3A, WNT5A, WNT5B, WNT7A, WT1, WWOX, XAF1, XBP1, XCL1, XDH, XIAP, XPC, XPO5, XRCC5, XRCC6, XRN1, YAP1, YBX1, YEATS4, YES1, YWHAB, YWHAG, YWHAQ, YWHAZ, YY1, ZAP70, ZBED4, ZBTB10, ZBTB22, ZBTB4, ZBTB46, ZC3H12A, ZC3HAV1, ZDHHC1, ZDHHC20, ZEB1, ZEB2, ZFP36, ZFPM1, ZFPM2, ZFX, ZGLP1, ZHX2, ZSWIM2, ZW10, ZWINT
Column: pone.0177928.s008.xlsx-T2D_Genes_from_miRNA-Symbol

Paper: PMC5435338 (part 2 of 2)
